Paper: PMC6028136
Gene lists read by software from the paper's tables and supplementary files (Rummagene). Names were converted to human gene symbols, whatever the organism studied; row order is not kept.

Column: supp_gr.231902.117_Supplemental_Table_S3.xlsx-De_novo_mutations-Unnamed_4
Caption: Supplemental Material
Genes (65): ANK2, ARID1A, ARID1B, ASXL3, BRWD1, CACNA1E, CASZ1, CHD2, CHD8, CLTC, CREBBP, CTNNB1, CTNND1, CUL3, DLG4, DOP1A, DST, EFTUD2, EHMT1, EP300, FBN1, FBXO11, FOXP1, FOXP2, GATAD2B, GIGYF1, GRIN2B, HNRNPK, KDM5B, KDM6B, KMT2A, KMT2C, KMT2D, KMT2E, LARP4B, LRP2, MAP4K4, MBD5, MED13L, MEF2C, MYT1L, NAA15, NCKAP1, NIN, PHIP, POGZ, RFX7, SATB2, SCN2A, SIN3A, SLC6A1, SPTBN1, SRCAP, STARD9, STXBP1, SYNGAP1, TBR1, TCF4, TNRC6B, TRAK1, TRIP12, TTN, WDFY3, WDR26, ZNF462
